Source: Rummagene, which extracts columns of genes from supplementary tables. Genes are given as human symbols even where the study used another organism, and not in the table's order.

Genes (58): SESN2 HAL RNF128 KCNJ1 KLHL41 GCNT2 PAH SCARB1 ABHD15 PEX12 SLC25A30 BCKDK ZNF44 A1CF CLPX ME1 SLC33A1 LIPC SFXN1 AXL ARHGEF15 VPS18 PLA2G12A BCKDHA HEPACAM2 CD177 ALB RYR1 SNX8 APOC3 SOS2 BCL2L13 PGM1 FGG SLC6A19 NDRG2 GTF2E2 HNF4A CD36 FGB MAP3K15 PDK3 APOB BECN1 SLC25A25 ACVR1C PKHD1 ADH1B FAM81A ABCA1 CREB3L3 PCSK9 CRB3 NAGS PPARA PCK1 PLIN1 ACACB
Column: media-1.xlsx-Table_S6_missense_and_splice_va-VEP_gene_name

Genes (9): PLA2G12A BCKDK PCSK9 ME1 NDRG2 GLTPD2 APOC3 ASGR1 ADH1B
Column: media-1.xlsx-Table_S6_missense_and_splice_va-SpliceAI_overlapping_genes_symbols

Genes (31): GLTPD2 GTF2E2 ACACB PCK1 FGG LIPC PLIN1 SNX8 PCSK9 NAGS FGB PAH APOB ACVR1C ME1 AXL PLA2G12A SLC33A1 HAL ALB PKHD1 SFXN1 APOC3 ABCA1 SCARB1 HNF4A SLC6A19 CREB3L3 CLPX PPARA SOS2
Column: media-1.xlsx-Table_S6_missense_and_splice_va-gwas_catalog_mapped_genes

Genes (6): PCSK9 BCAT2 HMGCR PPM1K DBT LDLR
Column: media-1.xlsx-Table_S9_MR-IVWMR-Egger-locus; media-1.xlsx-Table_S10_MRLocus-locus; media-1.xlsx-Table_S11_MR-link-2-gene_name

Paper: PMC12036396
